Paper: PMC8514761
Gene lists read by software from the paper's tables and supplementary files (Rummagene). Names were converted to human gene symbols, whatever the organism studied; row order is not kept.

Column: Table_1.docx-0-marker
Caption: which control the expression of factors involved in cell-type specific growth and function ( **S1 Table**)  Click here for additional data file
Genes (42): POU2F3, LTBR, FGFR2, DLL4, CCL21, TP63, PRDM1, CDR2, TSLP, PRSS16, EYA1, RELB, PAX1, CREBBP, AIRE, CLDN3, PAX9, PSMB11, ICOSLG, PAX3, CCL25, CCL19, CD40, FOXN1, HOXA3, EHF, CLDN4, CTSV, CD86, HDAC3, ACKR4, CD80, TBX1, ASCL1, DLL1, IL7, IVL, SPIB, FEZF2, SIX1, SIRT1, DLK2
